Paper: PMC12144390
Gene lists read by software from the paper's tables and supplementary files (Rummagene). Names were converted to human gene symbols, whatever the organism studied; row order is not kept.

Column: sj-csv-2-iji-10.1177_03946320251343365.csv--x
Genes (14): CCN6, CCN4, ADK, TFDP1, TGFBI, CEP76, LTBP1, IFI16, CHCHD3, EVI2A, GPX7, ZNF207, CASP4, SCRG1
